Gene lists read by software from the paper's tables and supplementary files (Rummagene). Names were converted to human gene symbols, whatever the organism studied; row order is not kept.

Genes (12): ATMIN, CYP11A1, CYTH4, DUSP2, EIF4EBP2, FKBP1A, GAPDH, KALRN, LCK, NAV3, PSTPIP1, SSUH2
Column: 41419_2024_6496_MOESM1_ESM.docx-0-Unnamed_0

Paper: PMC10847093
